Paper: PMC6624648
Source: Rummagene, which extracts columns of genes from supplementary tables. Genes are given as human symbols even where the study used another organism, and not in the table's order.

Column: v1.xml-Table_1-A
Genes (5): FN1 LUM SPARC VTN VWF
